Paper: PMC12131013
Gene lists read by software from the paper's tables and supplementary files (Rummagene). Names were converted to human gene symbols, whatever the organism studied; row order is not kept.

Column: fcimb-15-1536446.nxml-Table_1-Gene
Genes (66): APOL6 ARAP2 BATF3 C1orf115 CCL8 CD274 CMPK2 CXCL10 CXCL11 DTX3L EPSTI1 FAS GBP1 GBP4 GBP5 HELZ2 HERC5 HIVEP3 IDO1 IFI16 IFI44 IFI44L IFIH1 IFIT1 IFIT2 IFIT3 IFNB1 IRF1 ISG15 ISG20 LRATD2 LZTS1 MB21D2 MT1E MT1F MT2A MX1 MX2 NADK NUPR1 OAS1 OAS2 OASL PARP14 PARP9 PELI1 PLSCR1 PPM1K PROC RIGI RSAD2 RTP4 SAMD9 SAMD9L SDS SLC30A1 SP110 STC2 TAGAP TMEM140 TNFSF10 TNFSF13B TRIB3 TRIM22 USP18 XAF1

Column: fcimb-15-1536446.nxml-Table_6-Gene
Genes (21): BATF3 CMPK2 CXCL1 HERC5 HIVEP3 IFIT1 IFIT2 IFIT3 KCNK5 LURAP1L LZTS1 MT1E MT1F MT2A OAS1 OASL PROC RIGI RTP4 SDS TRIB3
